Paper: PMC7414858 (part 8 of 15)
Gene lists read by software from the paper's tables and supplementary files (Rummagene). Names were converted to human gene symbols, whatever the organism studied; row order is not kept.

Column: 41467_2020_17405_MOESM8_ESM.xlsx-BM36_eGenes-Unnamed_1; 41467_2020_17405_MOESM8_ESM.xlsx-BM36_eGenes_forNetwork-Unnamed_1
Caption: additional brain regions in the MSBB dataset, the superior temporal gyrus (BM22, Supplementary Data **5**)  Supplementary Data 5
Genes (1923): A2ML1, AADAT, AASDH, ABCA13, ABCA4, ABCA5, ABCA6, ABCA8, ABCA9, ABCC3, ABCC5, ABCC6, ABCC8, ABCG5, ABHD12, ABLIM3, ACAD8, ACADS, ACCS, ACMSD, ACO1, ACOT1, ACOT2, ACOT4, ACOT8, ACP6, ACSF2, ACSL5, ACSL6, ACTR8, ADA2, ADAD2, ADAM15, ADAM20, ADAM21, ADAM32, ADAMTS14, ADAMTS18, ADAMTS3, ADAMTS8, ADAMTSL4, ADAR, ADAT1, ADCK2, ADCY10, ADCY3, ADCY4, ADD3, ADGRV1, ADI1, ADORA2B, ADPRM, ADRA2C, AEBP1, AFDN, AFG2B, AGA, AGAP4, AGL, AGMAT, AGT, AGTRAP, AHRR, AIF1L, AIFM2, AIMP2, AIRIM, AK5, AK8, AKAP3, AKAP8, AKR1C1, AKR1C2, AKR1E2, AKT2, ALAD, ALDH16A1, ALDH2, ALDH7A1, ALDH8A1, ALDH9A1, ALDOB, ALG12, ALG2, ALG6, ALG8, ALKBH8, ALPK3, AMACR, AMFR, AMH, AMIGO1, AMIGO3, AMT, ANAPC13, ANAPC4, ANKDD1A, ANKDD1B, ANKH, ANKMY2, ANKRD18B, ANKRD27, ANKRD36, ANKRD36B, ANKRD42, ANKRD45, ANKRD53, ANKRD65, ANKS1A, ANO2, ANO5, ANO7, ANXA11, ANXA7, AOAH, AOPEP, AP1M1, AP1S3, AP2A2, AP3B2, AP3S2, AP4E1, APH1B, APIP, APOL4, APTX, AREL1, ARFGAP3, ARHGAP18, ARHGEF10, ARHGEF19, ARL14EP, ARL16, ARL17A, ARL17B, ARL6IP5, ARNT, ARPC2, ARPIN-AP3S2, ARSA, ARSB, ART3, ART4, AS3MT, ASAH1, ASAP1, ASAP2, ASAP3, ASCL5, ASL, ASNSD1, ASPDH, ASPN, ASRGL1, ATAD3B, ATAD3C, ATF7IP2, ATIC, ATL2, ATP10D, ATP1A4, ATP23, ATP5F1C, ATP5MC1, ATP5MC3, ATP5ME, ATP6AP1, ATP6V0E2, ATP6V1B1, ATP6V1E2, ATP7B, ATP9B, ATRAID, AXDND1, AZIN1, B3GALNT2, B4GALT4, BAIAP3, BARD1, BATF3, BAZ1A, BBS2, BBS9, BCL2L14, BCLAF3, BCO2, BDH2, BEND6, BET1L, BEX5, BICDL1, BID, BIN3, BKGD, BLOC1S1, BLTP1, BLTP3A, BORCS5, BORCS7, BPHL, BRD3, BSPRY, BTN3A2, BTNL9, C11orf24, C14orf132, C17orf78, C1QTNF3, C1QTNF7, C1orf174, C20orf203, C20orf96, C22orf23, C2orf80, C4orf33, C6orf120, C8orf58, C9orf85, CA1, CA3, CA4, CAB39L, CABCOCO1, CABP4, CABYR, CACYBP, CALHM6, CALN1, CAMLG, CANX, CARD8, CARD9, CASP7, CASP8, CASQ1, CAT, CBLN3, CBR3, CC2D2A, CCDC110, CCDC13, CCDC144A, CCDC15, CCDC154, CCDC158, CCDC163, CCDC167, CCDC169, CCDC169-SOHLH2, CCDC171, CCDC174, CCDC25, CCDC32, CCDC38, CCDC40, CCDC62, CCDC66, CCDC7, CCDC73, CCDC74A, CCDC81, CCDC82, CCDC88B, CCDC90B, CCDC91, CCDC93, CCL3L1, CCNB1IP1, CCNDBP1, CCNI2, CCNT2, CCSER2, CCT8, CCZ1, CCZ1B, CD151, CD38, CD46, CD59, CD82, CDC42EP3, CDC42SE1, CDH1, CDH23, CDHR1, CDK2AP1, CDK3, CDK5RAP2, CDKAL1, CDKN2B, CDON, CDRT4, CEBPZ, CENPH, CENPK, CENPO, CENPP, CENPQ, CENPV, CEP192, CEP44, CEP57, CEP63, CERS1, CERS5, CES1, CFAP100, CFAP119, CFAP20, CFAP210, CFAP263, CFAP410, CFAP46, CFAP47, CFAP61, CFAP69, CFAP97, CFTR, CGGBP1, CH25H, CHAF1A, CHCHD2, CHCHD5, CHD1L, CHD9, CHKB, CHL1, CHLSN, CHMP3, CHMP4A, CHPT1, CHRM5, CHRNA5, CHST10, CHST3, CHTOP, CHURC1, CIAO3, CIB2, CIMIP5, CIT, CKAP2, CKMT2, CKS2, CLBA1, CLDN18, CLDN4, CLEC18A, CLGN, CLHC1, CLNS1A, CLTCL1, CLUL1, CMTR2, CNGA4, CNKSR1, CNOT7, CNPPD1, CNRIP1, CNST, COA1, COA6, COA8, COASY, COG6, COL16A1, COL28A1, COL5A3, COL6A1, COMMD4, COP1, COPA, COPE, COQ8A, COQ9, CORO7, CORO7-PAM16, COX10, COX14, COX6B1, CPAP, CPB2, CPNE1, CPNE8, CPS1, CPSF1, CPT1B, CPVL, CPZ, CR1, CRACR2B, CRBN, CRCP, CRHR2, CRIPTO, CRYBG3, CRYZ, CRYZL1, CSAD, CSDC2, CSGALNACT1, CSGALNACT2, CSTF2T, CSTPP1, CTHRC1, CTNNB1, CTPS1, CTSB, CTSO, CUBN, CWF19L1, CYB561, CYB5A, CYBRD1, CYP17A1, CYP2D6, CYP2D7, CYP2R1, CYP4F12, CYP4F3, CYP4V2, CYP7B1, DAAM1, DAB1, DARS2, DBF4B, DBNL, DCAF17, DCAKD, DDHD1, DDIT4, DDO, DDT, DDTL, DDX11, DDX25, DDX51, DDX55, DDX60L, DECR2, DEMA1, DENND4B, DENND5A, DGCR2, DGCR6, DGKQ, DHFR, DHODH, DHRS1, DHRS11, DHRS4, DHRS4L2, DHX32, DHX35, DHX38, DIS3L, DISP2, DKK3, DLD, DLG5, DMAC2, DMAC2L, DMBT1, DMGDH, DNA2, DNAH10, DNAH11, DNAH7, DNAI3, DNAJC13, DNAJC15, DNAJC18, DNASE1L1, DNLZ, DNM1, DNMT3B, DNTTIP1, DNTTIP2, DOK7, DPH1, DPM2, DPP4, DPP7, DPY19L2, DPYSL5, DR1, DRAM2, DRC11, DRC2, DRC4, DRC8, DRICH1, DSC1, DSCC1, DSEL, DTYMK, DYM, DYNC1I2, DYNC2LI1, DZIP1L, EBF3, EBNA1BP2, ECI2, ECPAS, ECRG4, EDEM2, EEF1AKMT2, EEF1AKMT3, EEF2K, EFCAB13, EFCAB5, EFCAB7, EFHB, EHD3, EIF1AX, EIF2AK1, EIF2B2, EIF2B3, EIF3C, EIF3CL, EIF4E, EIF5AL1, ELAC2, ELOVL5, ELP1, ELP3, EMB, EMC1, EMC7, EMILIN3, EMP2, ENDOG, ENGASE, ENO4, ENTPD1, ENTPD7, EPB41L5, EPCAM, EPDR1, EPG5, EPHA10, EPHX2, EPS8L2, ERAP1, ERAP2, ERC2, ERCC2, ERCC5, ERCC6, ERICH1, ERMP1, ERO1B, ERV3-1, ERVH48-1, ESCO1, ETFDH, EXO5, EXOSC10, EXOSC6, EXT2, EYA1, F11, F11R, FAAH, FADS1, FAHD1, FAIM, FAM114A2, FAM131C, FAM135A, FAM153A, FAM162A, FAM177A1, FAM194C, FAM221A, FAM227A, FAM228A, FAM228B, FAM234B, FAM3A, FAM47E, FAM81B, FAM89A, FAM8A1, FANCA, FARP2, FARS2, FAS, FASTKD4, FAT2, FBLL1, FBN2, FBXL4, FBXL6, FBXO28, FBXO7, FCGBP, FCRLB, FDX1, FDXR, FGF11, FGF23, FGF5, FGFR4, FHL3, FIGNL1, FIRRM, FKBP11, FLCN, FLG, FLG2, FLT3, FLVCR1, FLYWCH1, FMN1, FMO2, FMO5, FN3KRP, FNBP1, FNDC7, FOXE1, FOXN2, FOXRED1, FOXRED2, FPGT, FPGT-TNNI3K, FRA10AC1, FRAS1, FREM2, FREM3, FSIP2, FTCD, FTSJ3, GAA, GALM, GALNT1, GALNT3, GALNT6, GALNT9, GAN, GAS2L1, GAS2L3, GATAD2A, GATC, GATD1, GBP3, GBP7, GCC2, GCDH, GCFC2, GCLM, GCM2, GDI2, GEMIN4, GEN1, GET1, GFM2, GGA1, GGCT, GGCX, GGH, GHRL, GLB1L3, GLCCI1, GLIPR1, GLIPR1L2, GLIPR2, GLO1, GLP2R, GLRX5, GLT1D1, GLYATL2, GMCL1, GMPPB, GMPR, GNB3, GNLY, GNMT, GNPDA2, GNRHR, GOLGA6L9, GOLPH3L, GOSR1, GPC1, GPD1, GPD1L, GPIHBP1, GPNMB, GPR108, GPR171, GPR180, GPR27, GPSM2, GPX2, GRAMD1A, GRAMD2B, GREB1, GRID2, GRM1, GRSF1, GSDMD, GSDME, GSG1, GSK3B, GSTM3, GSTM4, GSTM5, GSTO2, GSTP1, GSTT1, GSTT2, GSTT2B, GSTZ1, GTF2A1L, GTF2A2, GTF2H1, GTF2H2, GTF2H2C, GTPBP10, GTPBP6, GUCA1B, GUCY2C, GYPE, GYS2, H3-7, H3C6, H4C11, H4C2, H4C6, H4C8, HACE1, HAGH, HAGHL, HAP1, HAS1, HAUS4, HBS1L, HEATR3, HEBP2, HELB, HELLS, HEMK1, HEMK2, HERPUD1, HES6, HFM1, HGFAC, HHATL, HIBADH, HIBCH, HINT3, HLA-DOB, HLCS, HMGCLL1, HMGN3, HMGXB3, HNF4G, HP, HPR, HPSE, HRNR, HSD17B12, HSD17B13, HSD17B6, HSDL1, HYAL3, HYI, IBA57, ICA1L, ICMT, IDH1, IFI16, IFI27L2, IFIT1, IFIT5, IFNAR2, IFT122, IFT38, IFT46, IFT70A, IFT80, IFT88, IGSF1, IKBIP, IKBKE, IL10RB, IL11RA, IL17RC, IL18R1, IL21R, IL33R, IL5, IL7, ILRUN, IMMT, IMPG1, IMPG2, INO80E, INPP1, INPP5B, INSM2, INTS1, INTS10, IPO8, IPO9, IQCB1, IQCN, IQGAP1, IRAG1, IRF6, ITGB1BP1, ITGB3, ITGB3BP, ITIH4, ITPA, ITPR2, IVD, JAK1, JAKMIP3, JMJD7-PLA2G4B, JPH2, JRK, KANSL1, KAT2B, KATNAL2, KBTBD7, KCNAB3, KCNMB4, KCNT1, KCTD21, KCTD7, KHDC1L, KHNYN, KIAA0930, KIAA1671, KIF17, KIF20B, KIF3B, KIFC2, KLB, KLF8, KLHDC4, KLHL24, KLKB1, KLRC2, KLRC3, KLRC4, KLRK1, KNOP1, KNSTRN, KRABD2, KRABD5, KRI1, KRR1, KYAT3, L3HYPDH, LACTB, LACTB2, LAGE3, LAMC1, LAMC3, LAMTOR3, LAMTOR5, LAPTM4B, LARP6, LARP7, LARS1, LARS2, LATS1, LAYN, LCA5, LCA5L, LCN15, LCNL1, LDAH, LDLRAP1, LEKR1, LEPROT, LGALS8, LHCGR, LIAT1, LIG3, LILRA2, LILRA6, LIMK2, LINS1, LIPI, LIPT1, LLGL2, LMAN2L, LMF1, LMO7, LNP1, LONP2, LPIN1, LRIT3, LRP2BP, LRP6, LRPAP1, LRPPRC, LRRC2, LRRC23, LRRC34, LRRC37A, LRRC37A2, LRRC39, LRRC56, LRRC61, LRRC8A, LRRCC1, LRRFIP2, LRRIQ3, LSG1, LSM7, LSMEM1, LSS, LTBR, LURAP1, LURAP1L, LY6K, LY75, LY75-CD302, LYSMD4, LYZ, M6PR, MAB21L3, MACF1, MADCAM1, MADD, MAEL, MAGEC3, MAN2B1, MAN2C1, MANEA, MAP1LC3A, MAP2K2, MAP2K5, MAP3K15, MAP3K3, MAPDA, MAPK12, MAPKBP1, MARCHF1, MARVELD3, MASTL, MBLAC1, MBTPS1, MCF2L, MCFD2, MCM3AP, MCM4, MCM6, MCM8, MCUB, MDH1B, MED24, MED4, MEI1, MEIOB, MEIOC, MEPCE, MERTK, MESD, MET, METTL13, METTL18, METTL21A, METTL25, METTL27, METTL2B, MFGE8, MFN1, MGAM, MGAT4C, MGMT, MGRN1, MICAL1, MINDY1, MLEC, MMD, MMP24OS, MMS22L, MOCOS, MON1B, MORN4, MPHOSPH10, MPI, MPLKIP, MPZ, MR1, MRAP, MRE11, MRI1, MRM2, MROH7, MROH8, MRPL18, MRPL19, MRPL21, MRPL35, MRPL39, MRPL52, MRPS17, MRPS21, MRPS22, MRPS27, MRPS9, MRS2, MRTO4, MS4A14, MSH2, MSH3, MSH4, MSLN, MTBP, MTCH2, MTERF4, MTG1, MTHFSD, MTMR6, MTO1, MTPAP, MTR, MTREX, MTRF1L, MTUS1, MUC20, MUC4, MUC6, MUSTN1, MXRA7, MXRA8, MYADML2, MYBPC1, MYLK4, MYO15A, MYO15B, MYO5C, MYO6, MYOM2, MYRFL, MYSM1, MZT2A, NAAA, NAALAD2, NADSYN1, NAGA, NAGK, NAIP, NAPRT, NARS2, NAT8, NAXE, NBPF1, NBPF12, NBPF3, NCAPD2, NCKIPSD, NCLN, NCOR2, NCR3LG1, NDUFA10, NDUFA6, NDUFAF4, NDUFS1, NDUFS2, NDUFS5, NEDD4, NEK1, NEK3, NEK4, NELFB, NELFCD, NEMP1, NGLY1, NINL, NIPSNAP1, NIPSNAP2, NIPSNAP3A, NKAIN1, NKAIN4, NKTR, NLRC3, NLRP2, NME1, NMRK1, NOC2L, NOM1, NOMO3, NOP10, NOP53, NOP56, NOTUM, NOX4, NOXA1, NPHP3, NPHP4, NPRL3, NQO2, NRF1, NRG4, NRP1, NSA2, NSF, NSUN2, NSUN6, NT5C3B, NTAQ1, NUB1, NUDT12, NUDT2, NUP107, NUP205, NUP210L, NUP42, NUP85, NUPR1, NUPR2, NUSAP1, OAS3, OBSCN, ODF2, ODF2L, OGFOD2, OGFOD3, OLA1, OLFM2, OLFML2B, OMA1, OPN4, OPN5, OR2AK2, OR2D3, OR2L13, OR2L2, OR2L3, OR2L5, OR2L8, OR2W3, OR7A5, ORC5, ORMDL1, OSBP2, OSGEP, P2RX6, P3H3, PAAF1, PABPC1L, PACS1, PACSIN2, PADI4, PAQR8, PARP11, PARP4, PASK, PAX8, PAXX, PCDHA10, PCDHA9, PCDHB10, PCDHB2, PCDHB3, PCDHB8, PCDHB9, PCM1, PCNT, PCNX1, PCNX4, PDC, PDCD5, PDCD6, PDCD7, PDE5A, PDGFRL, PDHA1, PDHX, PDIA4, PDLIM5, PEAK1, PEPD, PEX5, PEX6, PFAS, PFKL, PGBD1, PGGHG, PGM2, PGM2L1, PGS1, PHACTR4, PHC2, PIBF1, PICK1, PIDD1, PIGN, PIGX, PIGZ, PILRA, PILRB, PISD, PITRM1, PIWIL2, PKD1L1, PKD2, PKD2L1, PKDCC, PKDREJ, PLA2G12A, PLA2G4B, PLA2G4C, PLAC8, PLAC9, PLBD1, PLCXD1, PLD1, PLEKHA8, PLEKHH2, PLEKHS1, PLG, PLLP, PLOD1, PLXNA3, PM20D1, PMS2, PNMA5, PNMA6A, PNMA8A, PNPLA2, POC1B, POC5, POFUT3, POGLUT3, POGZ, POLDIP2, POLE, POLE2, POLI, POLM, POLQ, POLR1B, POLR2J, POLR2J2, POMC, POMT1, POMZP3, PON3, POSTN, POT1, POU3F4, PPA1, PPFIA1, PPIE, PPIL3, PPIL4, PPM1M, PPP1R14B, PPP2R1B, PPP2R3C, PPP6C, PPWD1, PRB1, PRB2, PRDM4, PRELID2, PRH1, PRIM1, PRIMPOL, PRKAB1, PRKD2, PRMT7, PROS1, PRPH2, PRPSAP1, PRPSAP2, PRR4, PRSS3, PRSS37, PRSS54, PRSS55, PSG1, PSG11, PSG4, PSG5, PSG6, PSG7, PSG9, PSMB5, PSMD13, PSMD4, PSMD5, PSME3IP1, PSME4, PSMF1, PSMG1, PSPH, PTGR1, PTGR2, PTH1R, PTPN11, PTPN12, PTPN13, PTPN18, PTPN20, PTPRCAP, PTPRJ, PTPRQ, PUS10, PWP2, PYROXD2, QDPR, QPRT, QRICH2, QRSL1, QTGAL, R3HCC1, RAB27A, RAB4B, RAB5C, RAB6A, RAB6C, RABEP1, RABGAP1, RABGEF1, RAD51AP2, RAD51C, RAD52, RAET1E, RAET1G, RALGAPA1, RAPGEF3, RARS1, RASL12, RBFA, RBL2, RBM33, RBM43, RBM48, RBM6, RCBTB1, RCHY1, RCVRN, RDH13, RDH5, REEP3, REEP5, RELT, RETSAT, REV1, REV3L, REXO4, RFC4, RFNG, RFPL1, RGMB, RGR, RHBDL3, RHD, RHPN2, RIBC2, RIC8A, RIF1, RINL, RIOX2, RITA1, RLBP1, RMDN1, RMI2, RNASEK, RNASEL, RNF103-CHMP3, RNF141, RNF149, RNF169, ROPN1B, ROS1, RP9, RPA3, RPAP1, RPAP2, RPF1, RPGRIP1L, RPL12, RPL36AL, RPL8, RPL9, RPLP2, RPP14, RPS15, RPS17, RPS20, RPS23, RPS25, RPS26, RPS27L, RPS28, RPS3, RPS7, RPS9, RPUSD3, RRH, RRN3, RRP12, RRP7A, RSPH10B2, RWDD2B, S100A13, SAAL1, SAR1A, SAT2, SAXO2, SBSPON, SCAP, SCAPER, SCFD1, SCG5, SCIMP, SCN11A, SCP2, SCPEP1, SCRN3, SDHA, SDHAF4, SEC14L6, SEC23B, SEC31B, SEC61A2, SEMA4G, SEMA5B, SENP2, SENP7, SERF2, SERPINE3, SETD9, SETDB2, SETMAR, SF3B2, SFI1, SFMBT1, SFTPA2, SFXN3, SFXN4, SFXN5, SGPP2, SGSM3, SGTB, SH2D7, SH3BGR, SHC2, SHF, SHMT1, SHPK, SIAH1, SIDT2, SIGIRR, SIGLEC11, SIGLEC16, SIRAL2, SIRPB1, SIRPB2, SKA2, SKA3, SKIC3, SLC10A5, SLC12A9, SLC15A2, SLC16A8, SLC1A6, SLC1A7, SLC22A15, SLC25A23, SLC25A24, SLC25A26, SLC25A27, SLC25A34, SLC25A41, SLC25A43, SLC25A48, SLC26A1, SLC26A8, SLC26A9, SLC27A6, SLC28A2, SLC29A2, SLC2A11, SLC2A8, SLC30A10, SLC30A9, SLC31A1, SLC35D1, SLC35D2, SLC35D4, SLC35E2B, SLC35F6, SLC35G2, SLC38A6, SLC39A4, SLC40A1, SLC41A3, SLC4A1AP, SLC4A8, SLC51A, SLC5A8, SLC5A9, SLC67A1, SLC7A2, SLC7A9, SLC9A3, SLC9A8, SLC9B1, SLC9C2, SLFN12, SLFN12L, SMC2, SMCO3, SMIM26, SMIM8, SNAI3, SNAP29, SNAPC4, SND1, SNED1, SNF8, SNORC, SNRNP25, SNRNP40, SNRPC, SNTG2, SNX16, SNX19, SOHLH2, SORBS3, SORCS2, SOX9, SP100, SPATA1, SPATA20, SPATA6L, SPATA7, SPC25, SPEF2, SPG21, SPMIP5, SPON2, SPPL3, SPSB2, SPTB, SPTBN5, SPX, SRA1, SRBD1, SRD5A3, SRP72, SRR, SRSF9, SSR1, ST6GAL2, ST6GALNAC2, ST7L, ST8SIA1, STAG3, STAP2, STEAP1B, STEAP2, STIMATE, STK31, STK39, STKLD1, STMN4, STOML1, STPG2, STRC, STX6, STYXL1, SUCLG2, SUCO, SUDS3, SUGP1, SULT1A1, SULT1A2, SULT1C2, SULT4A1, SUMF2, SURF1, SUSD1, SUSD4, SVBP, SYCE1, SYMPK, SYPL2, SYS1, SYT15, SYT5, SYTL4, TAF1C, TAMM41, TAS2R13, TAS2R14, TAS2R19, TAS2R20, TAS2R30, TAS2R43, TAS2R46, TAS2R5, TAS2R50, TATDN2, TATDN3, TBC1D1, TBC1D2, TBC1D3F, TBC1D7, TBL2, TC2N, TCEA3, TCFL5, TDO2, TDRD5, TDRD6, TDRD9, TEAD2, TEKT3, TELO2, TEN1, TENT4B, TESC, TEX10, TEX14, TEX15, TG, TGFA, THBS2, THBS4, THEM4, THEM6, THNSL2, THOP1, THUMPD1, TICRR, TIE1, TIGD6, TIMM13, TIMM44, TIPIN, TKT, TLCD3A, TLE4, TLR4, TMA16, TMA7, TMBIM4, TMCC2, TMED3, TMEM129, TMEM140, TMEM165, TMEM176A, TMEM176B, TMEM177, TMEM185A, TMEM187, TMEM191C, TMEM192, TMEM220, TMEM237, TMEM258, TMEM259, TMEM260, TMEM45A, TMEM63A, TMEM80, TMEM8B, TMPRSS11A, TMPRSS11D, TMPRSS11F, TMPRSS5, TMPRSS7, TMPRSS9, TNFAIP6, TNFRSF10C, TNFRSF14, TNFRSF19, TNNI3K, TOGARAM2, TOM1L2, TOMM7, TPBG, TPGS2, TPH1, TPH2, TPM2, TPMT, TPO, TPPP, TRADD, TRAF1, TRAF3, TRAPPC4, TREX1, TRIM13, TRIM35, TRIM36, TRIM44, TRIM47, TRIM58, TRIM59, TRIM65, TRIM69, TRIOBP, TRIP13, TRMT44, TRPM7, TRPS1, TRPV2, TSC2, TSFM, TSGA10, TSHR, TSNARE1, TSPAN17, TSPYL5, TST, TSTD1, TTC12, TTC14, TTC21A, TTC23, TTC3, TTC32, TTC38, TTC9C, TTLL1, TUBG2, TUBGCP6, TULP3, TUT4, TVP23B, TVP23C-CDRT4, TXN, TXNDC16, TXNRD2, TYRP1, TYSND1, TYW1, TYW3, TYW5, U2AF1L4, UACA, UBOX5, UBXN6, UBXN8, UFSP2, UGGT2, UGT8, ULK4, UMODL1, UPK1B, UQCC6, UQCRFS1, URB1, UROS, USO1, USP14, USP22, USP33, USP36, USP40, USP53, USP6, USP6NL, UTP18, UTP25, UVSSA, VAMP1, VAPB, VEPH1, VILL, VIPR2, VN1R1, VNN2, VPS11, VPS28, VPS33B, VPS39, VPS41, VRK1, VSIG8, VSTM4, VSX1, VTA1, VWA5B2, VWA8, VWDE, WASHC3, WASHC4, WBP1L, WBP2NL, WDR11, WDR18, WDR27, WDR41, WDR6, WDR76, WDR91, WDR97, WDSUB1, WFDC2, WFIKKN1, WIPF1, WNT2B, WWP2, XPO4, XRCC2, XRRA1, YBEY, YEATS4, YJU2, YTHDC2, YY1AP1, ZAP70, ZBED11, ZBTB20, ZBTB32, ZC3H12C, ZCRB1, ZCWPW1, ZDHHC6, ZFAND1, ZFAND4, ZFP62, ZFP82, ZFTRAF1, ZGRF1, ZKSCAN3, ZKSCAN7, ZKSCAN8, ZMAT2, ZMYM5, ZMYND12, ZNF100, ZNF107, ZNF117, ZNF124, ZNF132, ZNF14, ZNF141, ZNF160, ZNF177, ZNF181, ZNF189, ZNF195, ZNF208, ZNF223, ZNF25, ZNF251, ZNF253, ZNF254, ZNF257, ZNF266, ZNF268, ZNF273, ZNF284, ZNF30, ZNF304, ZNF320, ZNF335, ZNF337, ZNF33B, ZNF34, ZNF404, ZNF407, ZNF415, ZNF419, ZNF425, ZNF429, ZNF492, ZNF501, ZNF502, ZNF514, ZNF528, ZNF532, ZNF534, ZNF559, ZNF568, ZNF577, ZNF584, ZNF586, ZNF589, ZNF595, ZNF605, ZNF626, ZNF639, ZNF649, ZNF665, ZNF667, ZNF669, ZNF670, ZNF677, ZNF680, ZNF682, ZNF69, ZNF709, ZNF713, ZNF714, ZNF718, ZNF737, ZNF765, ZNF77, ZNF772, ZNF783, ZNF786, ZNF79, ZNF808, ZNF846, ZNF91, ZNG1A, ZP3, ZSCAN18, ZSCAN23, ZSCAN29, ZSCAN31, ZSWIM7, ZWINT, ZXDC, ZYG11B

Column: 41467_2020_17405_MOESM8_ESM.xlsx-BM36_local_KDA-Results_of_local_KDA_for_all_BM36_AD_traits_gene_DE_lists_and_gene_co-expression_modules_in_the_BM36_gene_BN
Caption: additional brain regions in the MSBB dataset, the superior temporal gyrus (BM22, Supplementary Data **5**)  Supplementary Data 5
Genes (918): AASDHPPT, ABCA2, ABCA5, ABCB8, ABHD17A, ABL1, ACTA2, ACTL6B, ACTR6, ADAM11, ADAM22, ADD3, ADM, AFTPH, AHDC1, AKT2, AKTIP, ALDOA, ALG12, ANAPC4, ANG, ANKH, ANKMY2, ANKRD36, ANKRD46, ANO6, ANXA5, ANXA7, AP1M1, AP2A1, AP2M1, AP3B2, AP3M2, APBA3, APBB1, APPL1, ARF5, ARFGAP1, ARHGAP23, ARHGEF1, ARHGEF10L, ARHGEF17, ARHGEF40, ARHGEF9, ARL14EP, ARL5B, ARPC1B, ATAD1, ATAD2B, ATF2, ATG5, ATL2, ATN1, ATP10D, ATP13A1, ATP13A2, ATP1A1, ATP1A3, ATP5F1A, ATP5F1C, ATP5ME, ATP5MG, ATP5MK, ATP5PB, ATP5PD, ATP6AP1, ATP6AP2, ATP6V0C, ATP6V0D1, ATP6V1A, ATP6V1B2, ATP6V1C1, ATP6V1E1, ATR, ATXN7L3, ATXN7L3B, AZIN1, B4GALT6, BABAM1, BAG4, BAZ1A, BAZ2B, BCL6, BEX2, BEX3, BEX5, BIRC6, BLOC1S1, BMP2K, BMPER, BMPR2, BNIP2, BRD4, BRSK1, BSCL2, BSN, BTBD8, BTF3L4, C11orf58, C1QB, C1QC, C1QTNF4, C2CD5, C3, C4B, CAB39, CABP1, CACNA1A, CACNB2, CACYBP, CALD1, CALM2, CALM3, CAMKK2, CAND1, CAPZA2, CARD8, CARNS1, CCDC152, CCDC180, CCDC24, CCDC66, CCNC, CCNDBP1, CCSER2, CCT3, CCT4, CCT5, CCT7, CCT8, CD14, CD164, CD44, CD68, CD99, CDC27, CDC42, CDC5L, CDH23, CDH5, CDH8, CDK14, CDK18, CDK5R2, CDKL5, CDS1, CEND1, CEP350, CERS1, CFAP69, CFL1, CHD5, CHL1, CHMP5, CHN1, CHRM3, CISD1, CIT, CLASP2, CLCN7, CLIC1, CLIC4, CLIP3, CLMN, CLSTN3, CLTC, CMPK1, CNOT12, CNOT3, CNOT7, CNP, CNST, CNTN2, COG6, COL14A1, COL1A2, COL3A1, COL4A5, COPG1, COPS2, COPS4, COX6A1, COX6B1, COX6C, COX7A2, COXFA4, CPT1B, CRBN, CREBBP, CRYBG3, CSRNP3, CTSS, CUL5, CUTA, CYB5R3, CYBRD1, DAG1, DCTN2, DCTN5, DCUN1D4, DDR1, DDX1, DEK, DENND4B, DGKZ, DHX32, DHX36, DIP2B, DIRAS1, DLD, DLG3, DLGAP1, DLGAP4, DLL1, DMPK, DMWD, DMXL1, DMXL2, DNAJA2, DNAJB14, DNAJC18, DNM1, DNM2, DOCK1, DOCK2, DOP1A, DPY19L2, DSCAML1, DTX3L, DYNC1I1, DYNC1I2, EBNA1BP2, EDEM3, EDF1, EEF1A2, EFCAB13, EFCAB7, EFR3A, EHD3, EHMT1, EIF1AX, EIF4A2, ELAVL3, ELOB, ELOVL5, EML3, ENC1, ENO2, ENPP2, ENPP4, EPRS1, ERBB3, ERBIN, ERGIC2, ESD, EXOC5, EXOC6, FAF1, FAM135A, FAM162A, FAM169A, FAM193A, FAM222A, FAM234B, FARSB, FBXL2, FBXO11, FBXO28, FBXO3, FBXO41, FBXW7, FEM1B, FERMT3, FGF12, FLII, FMN1, FMNL2, FOXN2, FRMD4B, FUT5, G3BP2, GAA, GABARAPL1, GABBR2, GABPA, GABRA1, GABRA4, GABRB2, GALNT1, GALNT9, GATC, GBA2, GDAP1, GDI2, GFAP, GFM2, GFOD2, GGA1, GIGYF1, GJA1, GLO1, GLRB, GLT1D1, GLTP, GNA11, GNG2, GNG3, GNL3, GOT1, GP1BB, GPD1L, GPRASP2, GPRC5B, GPT2, GRAMD1B, GRAMD2B, GRM5, GSK3A, GSK3B, GSS, GTF2H1, GUCY1B1, H4C5, HACE1, HAPLN4, HCFC2, HCN2, HDAC4, HDAC7, HDX, HECTD1, HECTD4, HECW1, HILPDA, HIP1, HIP1R, HLA-DMB, HLA-DRA, HMGCLL1, HNRNPH2, HSDL1, HSF1, HSPA12A, HSPA1L, HSPA8, HTT, HYCC2, ICA1L, ICE2, IFI16, IFI30, IGBP1, IGF1R, IL1RAPL2, IL4R, INPP5D, INPPL1, INTS1, IP6K3, IPO7, IQSEC3, IRF5, IRF7, IRS1, ISCA1, ITFG1, ITGA10, ITGA2, ITGB1, ITGB2, ITPKB, JAM3, JMJD6, JMJD7-PLA2G4B, KALRN, KANK2, KAT2B, KCNH3, KCNH8, KCNIP4, KCNJ10, KCNJ3, KCNJ4, KCNQ5, KCP, KCTD16, KDM4B, KHDRBS2, KIAA0513, KIAA1549L, KIAA1958, KIF17, KIF1C, KIFC2, KLC1, KLC2, KLF15, KLHDC3, KMT2B, KPNA5, KRR1, KRT222, KTN1, LAIR1, LAMB2, LAMP2, LAMTOR3, LDB2, LDLRAP1, LENG8, LIMK2, LLGL1, LMBRD1, LMBRD2, LMTK1, LMTK2, LMTK3, LPP, LRCH4, LRP10, LRPAP1, LRPPRC, LRRC24, LRRC7, LRRTM4, LSS, LTBP3, LYSMD2, LZTFL1, LZTR1, MADD, MAFF, MAGT1, MANEA, MAP1LC3A, MAP2K4, MAP2K7, MAP4K3, MAP7D1, MAP9, MAPK10, MAPK9, MAPKAPK2, MAPKBP1, MATR3, MCM4, MDH1, MDM4, MEGF10, MEGF8, MFF, MGRN1, MIB2, MICAL3, MICALL1, MICU3, MINDY1, MLC1, MLLT6, MOAP1, MON2, MORF4L2, MPST, MPV17L, MROH1, MRPL35, MRPS21, MRPS27, MSH2, MSI2, MSN, MTG1, MTMR6, MTSS2, MTUS1, MYCBP2, MYD88, MYO10, MYO15B, MYO18A, MYO1E, MYO5A, MYO6, MYPOP, MYSM1, NAA30, NACC2, NAE1, NAGA, NARS1, NCKAP1L, NCKAP5L, NCKIPSD, NCOR2, NDFIP1, NDFIP2, NDOR1, NDRG4, NDUFA1, NDUFA11, NDUFA13, NDUFAF4, NDUFS1, NDUFS3, NDUFV1, NECAP1, NEDD4, NEK3, NELL2, NEURL1, NFIA, NFU1, NGRN, NHSL1, NIPBL, NIPSNAP1, NIPSNAP3A, NKTR, NME1, NOC2L, NOTCH1, NPC1, NPHP4, NRCAM, NRXN1, NSF, NUCKS1, NUDT12, NUDT21, OAT, OAZ1, OGFOD3, OLA1, OLFM3, OPCML, ORC5, OSBPL8, OXR1, PACS2, PAFAH1B1, PAK3, PANK3, PAPOLA, PAQR3, PARP4, PCDHAC2, PCGF5, PCMT1, PCMTD1, PCNP, PCNX3, PCSK1N, PDC, PDGFRB, PDLIM5, PDP1, PEAR1, PGM2L1, PHACTR1, PHF14, PHF2, PHF20L1, PHF3, PHLDB1, PI4KA, PIDD1, PIGK, PIK3AP1, PIN1, PIP4K2A, PIP5K1C, PITPNM2, PKM, PKMYT1, PLA2G4B, PLCB2, PLCG2, PLCL2, PLD3, PLEC, PLEK, PLEKHB2, PLEKHG3, PLEKHH1, PLLP, PLOD1, PLP1, PLPPR4, PLSCR1, PLXNB1, PLXNB2, PNMA8A, PNPLA2, PNPLA6, POGLUT3, POLK, POLR2B, POLR2K, PPFIA3, PPIA, PPIG, PPP1CC, PPP1R15B, PPP2R1B, PPP2R5D, PPP2R5E, PPP6C, PPWD1, PREX1, PRKAA2, PRKAR1A, PRKAR1B, PRKAR2B, PRKCB, PRKCE, PRKCG, PRKCI, PRKCSH, PRPF19, PRR5L, PRRC2A, PRRG1, PSMA1, PSMA2, PSMA5, PSMB4, PSMD1, PSMD10, PSMD13, PSMD14, PSMD4, PTGES2, PTGES3L-AARSD1, PTPRC, PTPRN, PTPRR, PTRH2, QKI, RAB11A, RAB11FIP5, RAB27B, RAB33B, RAB3A, RAB4B, RAB6A, RAB9B, RABEP2, RABGAP1L, RABL6, RALGAPA1, RANBP2, RANBP6, RARS1, RBFOX2, RBM14, RBM18, RCHY1, REEP3, REEP5, RELA, RELL2, REPS2, REV3L, REXO1, RFK, RFPL1, RGL4, RGS3, RGS4, RGS7BP, RIPOR2, RNF157, RNF187, RO60, ROS1, RPL7, RPL9, RTN1, RTN3, RTN4, RUSC2, RXRA, SACM1L, SAR1A, SCAF11, SCAMP1, SCAMP4, SCFD1, SCG5, SCN1A, SCN1B, SCN3B, SCOC, SCUBE3, SDHB, SELENOF, SELENOI, SELENOT, SEPTIN10, SERPINH1, SETD1B, SGK2, SGTB, SH3GL2, SH3GLB1, SH3TC1, SH3TC2, SIPA1, SKI, SKIC3, SLC12A4, SLC16A12, SLC16A3, SLC22A17, SLC25A36, SLC25A46, SLC30A9, SLC39A10, SLC3A1, SLC41A3, SLC44A1, SLC44A2, SLC4A10, SLC4A2, SLC8B1, SLCO2B1, SLFN12, SMAD5, SMARCAD1, SMG9, SNAI3, SNAP23, SNAP25, SNAP91, SNAPC4, SNRPN, SNX14, SNX33, SOCS3, SORBS3, SOWAHC, SOX10, SOX9, SP100, SPART, SPCS3, SPIN1, SRGN, SRP54, SRP9, SRRM3, STAG2, STAT3, STAT4, STAU2, STMN2, STOML1, STOML2, STRBP, STX12, STXBP1, STXBP3, SUB1, SUCLA2, SULT4A1, SUN2, SV2A, SV2B, SYMPK, SYN1, SYNGR1, SYNJ1, SYP, SYT1, SYT16, TAGLN, TAGLN3, TANK, TARBP1, TBC1D17, TBC1D24, TBL1XR1, TCF12, TGFA, THRB, TIMP3, TLR2, TMBIM1, TMC6, TMEM106B, TMEM129, TMEM130, TMEM140, TMEM151B, TMEM167A, TMEM183A, TMEM259, TMEM59L, TMEM63A, TMEM63B, TMEM9, TMX3, TNFRSF14, TNFRSF1A, TNFRSF1B, TNS2, TOLLIP, TOM1L2, TP53INP1, TPI1, TPM2, TRAF7, TRAM1, TRAPPC11, TRAPPC8, TRIM13, TRIM36, TRIM56, TRIM62, TRIOBP, TRPC1, TRPS1, TSC2, TSPAN15, TSPYL1, TTBK1, TTYH2, TUBB3, TUBGCP6, TUT4, TXN, TXNDC16, TYK2, UBA3, UBA5, UBB, UBE2D3, UBE2E1, UBE2K, UBE2V2, UBE2W, UBL4A, UBQLN1, UBR3, UFM1, UGGT2, UGT8, UPF1, UQCR10, UQCRB, UQCRC1, UQCRH, UQCRQ, USF2, USP21, USP33, USP5, USP54, USP9X, UTRN, VAMP1, VAPA, VCP, VCPIP1, VDAC1, VDAC2, VPS13A, VPS33B, VPS37A, VPS45, VTA1, VWA5B2, WASF2, WDR26, WDR3, WDR47, WDR49, WDR90, WWTR1, XPO4, XRCC5, YAP1, YBX3, YES1, YJEFN3, YOD1, YTHDC2, YTHDF3, YWHAZ, ZBED6, ZC3H12C, ZC3H15, ZC3H7B, ZCCHC24, ZDHHC17, ZFAND1, ZFTRAF1, ZMIZ2, ZMYND11, ZNF205, ZNF24, ZNF25, ZNF276, ZNF316, ZNF335, ZNF358, ZNF423, ZNF449, ZNF451, ZNF552, ZNF586, ZNF621, ZNF638, ZNF644, ZNF783, ZNF814, ZSWIM8, ZYG11B

Column: 41467_2020_17405_MOESM8_ESM.xlsx-BM36_local_KDA-Unnamed_1
Caption: additional brain regions in the MSBB dataset, the superior temporal gyrus (BM22, Supplementary Data **5**)  Supplementary Data 5
Genes (906): AASDHPPT, ABCA2, ABCA5, ABCB8, ABHD17A, ABL1, ACTA2, ACTL6B, ACTR6, ADAM11, ADAM22, ADD3, ADM, AFTPH, AHDC1, AKT2, AKTIP, ALDOA, ALG12, ANAPC4, ANG, ANKH, ANKMY2, ANKRD36, ANKRD46, ANO6, ANXA5, ANXA7, AP1M1, AP2A1, AP2M1, AP3B2, AP3M2, APBA3, APBB1, APPL1, ARF5, ARFGAP1, ARHGEF1, ARHGEF10L, ARHGEF17, ARHGEF40, ARHGEF9, ARL14EP, ARL5B, ARPC1B, ATAD1, ATAD2B, ATF2, ATG5, ATL2, ATN1, ATP10D, ATP13A1, ATP13A2, ATP1A1, ATP1A3, ATP5F1A, ATP5F1C, ATP5ME, ATP5MG, ATP5MK, ATP5PB, ATP5PD, ATP6AP1, ATP6AP2, ATP6V0C, ATP6V0D1, ATP6V1A, ATP6V1B2, ATP6V1C1, ATP6V1E1, ATR, ATXN7L3, ATXN7L3B, AZIN1, B4GALT6, BABAM1, BAG4, BAZ1A, BAZ2B, BCL6, BEX2, BEX3, BEX5, BIRC6, BLOC1S1, BMP2K, BMPER, BMPR2, BNIP2, BRD4, BRSK1, BSCL2, BSN, BTF3L4, C11orf58, C1QB, C1QC, C1QTNF4, C2CD5, C3, C4B, CAB39, CABP1, CACNA1A, CACNB2, CACYBP, CALD1, CALM2, CALM3, CAMKK2, CAND1, CAPZA2, CARD8, CARNS1, CCDC152, CCDC180, CCDC24, CCDC66, CCNC, CCNDBP1, CCSER2, CCT3, CCT4, CCT5, CCT7, CCT8, CD14, CD164, CD44, CD68, CD99, CDC27, CDC42, CDC5L, CDH23, CDH5, CDH8, CDK14, CDK18, CDK5R2, CDKL5, CDS1, CEND1, CEP350, CERS1, CFAP69, CFL1, CHD5, CHL1, CHMP5, CHN1, CHRM3, CISD1, CIT, CLASP2, CLCN7, CLIC1, CLIC4, CLIP3, CLMN, CLSTN3, CLTC, CMPK1, CNOT12, CNOT3, CNOT7, CNP, CNST, CNTN2, COG6, COL14A1, COL1A2, COL3A1, COL4A5, COPG1, COPS2, COPS4, COX6A1, COX6B1, COX6C, COX7A2, COXFA4, CPT1B, CRBN, CREBBP, CRYBG3, CSRNP3, CTSS, CUL5, CUTA, CYB5R3, CYBRD1, DAG1, DCTN2, DCTN5, DCUN1D4, DDR1, DDX1, DEK, DENND4B, DGKZ, DHX32, DHX36, DIP2B, DIRAS1, DLD, DLG3, DLGAP1, DLGAP4, DLL1, DMPK, DMWD, DMXL1, DMXL2, DNAJA2, DNAJB14, DNAJC18, DNM1, DNM2, DOCK1, DOCK2, DOP1A, DPY19L2, DSCAML1, DTX3L, DYNC1I1, DYNC1I2, EBNA1BP2, EDEM3, EDF1, EEF1A2, EFCAB13, EFCAB7, EFR3A, EHD3, EHMT1, EIF1AX, EIF4A2, ELAVL3, ELOB, ELOVL5, EML3, ENC1, ENO2, ENPP2, ENPP4, EPRS1, ERBB3, ERBIN, ERGIC2, ESD, EXOC5, EXOC6, FAF1, FAM135A, FAM162A, FAM169A, FAM193A, FAM222A, FAM234B, FARSB, FBXL2, FBXO11, FBXO28, FBXO3, FBXO41, FBXW7, FEM1B, FERMT3, FGF12, FLII, FMN1, FMNL2, FOXN2, FRMD4B, FUT5, G3BP2, GAA, GABARAPL1, GABBR2, GABPA, GABRA1, GABRA4, GABRB2, GALNT1, GALNT9, GBA2, GDAP1, GDI2, GFAP, GFM2, GFOD2, GGA1, GIGYF1, GJA1, GLO1, GLRB, GLT1D1, GLTP, GNA11, GNG2, GNG3, GNL3, GOT1, GP1BB, GPD1L, GPRASP2, GPRC5B, GPT2, GRAMD1B, GRAMD2B, GRM5, GSK3A, GSK3B, GSS, GTF2H1, GUCY1B1, HACE1, HAPLN4, HCFC2, HCN2, HDAC4, HDAC7, HDX, HECTD1, HECTD4, HECW1, HILPDA, HIP1, HIP1R, HLA-DMB, HLA-DRA, HMGCLL1, HNRNPH2, HSDL1, HSF1, HSPA12A, HSPA1L, HSPA8, HTT, HYCC2, ICA1L, ICE2, IFI16, IFI30, IGBP1, IGF1R, IL1RAPL2, IL4R, INPP5D, INPPL1, INTS1, IP6K3, IPO7, IQSEC3, IRF5, IRF7, IRS1, ISCA1, ITFG1, ITGA10, ITGA2, ITGB1, ITGB2, ITPKB, JAM3, JMJD6, JMJD7-PLA2G4B, KALRN, KANK2, KAT2B, KCNH3, KCNH8, KCNIP4, KCNJ10, KCNJ3, KCNJ4, KCNQ5, KCP, KCTD16, KDM4B, KHDRBS2, KIAA0513, KIAA1549L, KIAA1958, KIF17, KIF1C, KIFC2, KLC2, KLF15, KLHDC3, KPNA5, KRR1, KRT222, KTN1, LAIR1, LAMB2, LAMP2, LAMTOR3, LDB2, LDLRAP1, LENG8, LIMK2, LLGL1, LMBRD1, LMBRD2, LMTK1, LMTK2, LMTK3, LPP, LRCH4, LRP10, LRPAP1, LRPPRC, LRRC24, LRRC7, LRRTM4, LSS, LTBP3, LYSMD2, LZTFL1, LZTR1, MADD, MAFF, MAGT1, MANEA, MAP1LC3A, MAP2K4, MAP2K7, MAP4K3, MAP7D1, MAP9, MAPK10, MAPK9, MAPKAPK2, MAPKBP1, MATR3, MCM4, MDH1, MDM4, MEGF10, MEGF8, MFF, MGRN1, MIB2, MICAL3, MICALL1, MICU3, MINDY1, MLC1, MOAP1, MON2, MORF4L2, MPST, MROH1, MRPL35, MRPS27, MSH2, MSI2, MSN, MTMR6, MTSS2, MTUS1, MYCBP2, MYD88, MYO10, MYO15B, MYO18A, MYO1E, MYO5A, MYO6, MYPOP, MYSM1, NAA30, NACC2, NAE1, NAGA, NARS1, NCKAP1L, NCKAP5L, NCKIPSD, NCOR2, NDFIP1, NDFIP2, NDOR1, NDRG4, NDUFA1, NDUFA11, NDUFA13, NDUFAF4, NDUFS1, NDUFS3, NDUFV1, NECAP1, NEDD4, NEK3, NELL2, NEURL1, NFIA, NFU1, NGRN, NHSL1, NIPBL, NIPSNAP1, NIPSNAP3A, NKTR, NME1, NOC2L, NOTCH1, NPC1, NPHP4, NRCAM, NRXN1, NSF, NUCKS1, NUDT12, NUDT21, OAT, OAZ1, OGFOD3, OLA1, OLFM3, OPCML, ORC5, OSBPL8, OXR1, PACS2, PAFAH1B1, PAK3, PANK3, PAPOLA, PAQR3, PARP4, PCDHAC2, PCGF5, PCMT1, PCMTD1, PCNP, PCNX3, PCSK1N, PDC, PDGFRB, PDLIM5, PDP1, PEAR1, PGM2L1, PHACTR1, PHF14, PHF2, PHF20L1, PHF3, PHLDB1, PI4KA, PIDD1, PIGK, PIK3AP1, PIN1, PIP4K2A, PIP5K1C, PITPNM2, PKM, PKMYT1, PLA2G4B, PLCB2, PLCG2, PLCL2, PLD3, PLEC, PLEK, PLEKHB2, PLEKHG3, PLEKHH1, PLLP, PLOD1, PLP1, PLPPR4, PLSCR1, PLXNB1, PLXNB2, PNMA8A, PNPLA2, PNPLA6, POGLUT3, POLK, POLR2B, POLR2K, PPFIA3, PPIA, PPIG, PPP1CC, PPP1R15B, PPP2R1B, PPP2R5D, PPP2R5E, PPP6C, PPWD1, PREX1, PRKAA2, PRKAR1A, PRKAR1B, PRKAR2B, PRKCB, PRKCE, PRKCG, PRKCI, PRKCSH, PRPF19, PRR5L, PRRC2A, PRRG1, PSMA1, PSMA2, PSMA5, PSMB4, PSMD1, PSMD10, PSMD13, PSMD14, PSMD4, PTGES2, PTGES3L-AARSD1, PTPRC, PTPRN, PTPRR, PTRH2, QKI, RAB11A, RAB11FIP5, RAB27B, RAB33B, RAB3A, RAB6A, RAB9B, RABEP2, RABGAP1L, RABL6, RALGAPA1, RANBP2, RANBP6, RARS1, RBFOX2, RBM14, RBM18, RCHY1, REEP3, REEP5, RELA, RELL2, REPS2, REV3L, REXO1, RFK, RFPL1, RGL4, RGS3, RGS4, RGS7BP, RIPOR2, RNF157, RNF187, RO60, ROS1, RPL7, RPL9, RTN1, RTN3, RTN4, RUSC2, RXRA, SACM1L, SAR1A, SCAF11, SCAMP1, SCAMP4, SCFD1, SCG5, SCN1A, SCN1B, SCN3B, SCOC, SCUBE3, SDHB, SELENOF, SELENOI, SELENOT, SEPTIN10, SERPINH1, SETD1B, SGK2, SGTB, SH3GL2, SH3GLB1, SH3TC1, SH3TC2, SIPA1, SKI, SKIC3, SLC12A4, SLC16A12, SLC16A3, SLC22A17, SLC25A36, SLC25A46, SLC30A9, SLC39A10, SLC3A1, SLC41A3, SLC44A1, SLC44A2, SLC4A10, SLC4A2, SLC8B1, SLCO2B1, SLFN12, SMAD5, SMARCAD1, SMG9, SMIM10L2B, SNAI3, SNAP23, SNAP25, SNAP91, SNAPC4, SNRPN, SNX14, SNX33, SOCS3, SORBS3, SOWAHC, SOX10, SOX9, SP100, SPART, SPCS3, SPIN1, SRGN, SRP54, SRP9, SRRM3, STAG2, STAT3, STAT4, STAU2, STMN2, STOML1, STOML2, STRBP, STX12, STXBP1, STXBP3, SUB1, SUCLA2, SULT4A1, SUN2, SV2A, SV2B, SYMPK, SYN1, SYNGR1, SYNJ1, SYP, SYT1, SYT16, TAGLN, TAGLN3, TANK, TARBP1, TBC1D17, TBL1XR1, TCF12, TGFA, THRB, TIMP3, TLR2, TMBIM1, TMC6, TMEM106B, TMEM129, TMEM130, TMEM140, TMEM151B, TMEM167A, TMEM183A, TMEM259, TMEM59L, TMEM63A, TMEM63B, TMEM9, TMX3, TNFRSF14, TNFRSF1A, TNFRSF1B, TNS2, TOLLIP, TOM1L2, TP53INP1, TPI1, TPM2, TRAF7, TRAM1, TRAPPC11, TRAPPC8, TRIM13, TRIM36, TRIM56, TRIM62, TRIOBP, TRPC1, TRPS1, TSC2, TSPAN15, TSPYL1, TTBK1, TTYH2, TUBB3, TUBGCP6, TUT4, TXN, TXNDC16, TYK2, UBA3, UBA5, UBB, UBE2D3, UBE2E1, UBE2K, UBE2V2, UBE2W, UBL4A, UBQLN1, UBR3, UFM1, UGGT2, UGT8, UPF1, UQCR10, UQCRB, UQCRC1, UQCRH, UQCRQ, USF2, USP21, USP33, USP5, USP54, USP9X, UTRN, VAMP1, VAPA, VCP, VCPIP1, VDAC1, VDAC2, VPS13A, VPS33B, VPS37A, VPS45, VTA1, VWA5B2, WASF2, WDR26, WDR3, WDR47, WDR49, WDR90, WWTR1, XPO4, XRCC5, YAP1, YBX3, YES1, YOD1, YTHDC2, YTHDF3, YWHAZ, ZBED6, ZC3H12C, ZC3H15, ZC3H7B, ZCCHC24, ZDHHC17, ZFAND1, ZFTRAF1, ZMIZ2, ZMYND11, ZNF205, ZNF24, ZNF25, ZNF276, ZNF316, ZNF335, ZNF358, ZNF423, ZNF449, ZNF451, ZNF552, ZNF586, ZNF621, ZNF638, ZNF644, ZNF783, ZNF814, ZSWIM8, ZYG11B
